Paper: PMC8062619
Source: Rummagene, which extracts columns of genes from supplementary tables. Genes are given as human symbols even where the study used another organism, and not in the table's order.

Column: 41598_2021_88424_MOESM1_ESM.docx-0-Unnamed_0
Caption: significantly higher in pre-treatment samples than in post-treatment samples (p < 0.05; Supplementary Table **S1**)  Supplementary Information 1
Genes (10): BIRC5, C1QBP, CDK1, CXCL13, EWSR1, IL1B, ILF3, ISG20, PLAUR, TTK

Column: 41598_2021_88424_MOESM1_ESM.docx-2-Unnamed_0
Caption: significantly higher in pre-treatment samples than in post-treatment samples (p < 0.05; Supplementary Table **S1**)  Supplementary Information 1
Genes (103): ABCF1, ACTB, ANXA1, APP, ATG10, BCL10, CCL2, CCL3, CCL3L1, CCL4, CCL8, CD27, CD28, CD44, CD46, CD53, CD7, CD79B, CD80, CHUK, CMA1, CTLA4, CXCL1, CXCL16, CXCL2, CXCL3, CXCL6, CXCL8, CXCR1, CXCR4, EDC3, EGR1, EGR2, EWSR1, F2RL1, FADD, FOS, FPR2, GZMM, HLA-C, ICAM3, ICAM4, ICOS, IDO1, IFI27, IL18RAP, IL19, IL1B, IL1RAP, IL1RN, IL22, IL2RG, IL6, IL6R, IL7R, IRF4, IRF7, IRF9, ISG15, ISG20, JAK3, KLRB1, LGALS3, MAP2K4, MEFV, MICB, MS4A1, MX1, MYD88, NFKB2, NFKBIA, NLRP3, OAS3, OSM, PDCD1, PLAU, PLAUR, POU2AF1, PPBP, PSEN1, PSEN2, PTGS2, RELA, RELB, SELE, SELL, SLAMF7, SOCS1, STAT3, SYK, TAP2, TCF7, TGFB1, TICAM1, TNFAIP3, TNFRSF10B, TNFRSF12A, TNFRSF18, TPSAB1, TRAF3, TREM1, TRIM39, TXK

Column: 41598_2021_88424_MOESM1_ESM.docx-4-Unnamed_0
Caption: significantly higher in pre-treatment samples than in post-treatment samples (p < 0.05; Supplementary Table **S1**)  Supplementary Information 1
Genes (10): C8A, CD34, CR1, CXCL2, IFNB1, IL19, IL6, MEF2C, NCAM1, RRAD

Column: 41598_2021_88424_MOESM1_ESM.docx-5-Unnamed_0
Caption: significantly higher in pre-treatment samples than in post-treatment samples (p < 0.05; Supplementary Table **S1**)  Supplementary Information 1
Genes (103): A2M, ADA, ATF2, ATG16L1, BCL6, BST1, C1QA, C1QB, C1R, C2, C3AR1, C4B, C6, C7, CCL23, CD14, CD163, CD207, CD209, CD34, CD58, CD63, CD68, CD81, CD99, CDH5, CDKN1A, CFI, CMKLR1, COLEC12, CR1, CSF1, CSF3R, CTSL, CXCL12, CXCL13, CXCL2, CXCL3, CXCL5, CXCL6, CXCL8, CYBB, ENG, F12, F13A1, FCGR2A, FCGR2B, FEZ1, FPR2, GUSB, HDAC3, ICAM2, IFITM1, IL11, IL12RB2, IL19, IL36R, IL6, IL6ST, ITGA1, ITGB1, JAK1, JAM3, LBP, LGMN, LRP1, LRRN3, LY96, MCAM, MEF2C, MFGE8, MME, MRC1, MST1R, NCAM1, NCF4, NLRP3, NRP1, PDGFC, PECAM1, PILRA, PIN1, POLR1B, PRKCE, RIPK2, RORA, S100B, SERPING1, SH2B2, SIGLEC1, SLC11A1, STAT5B, TAB1, TAL1, TGFB2, TLR4, TNFRSF10C, TNFRSF17, TNFSF12, TNFSF13, TOLLIP, TXNIP, VEGFC

Column: 41598_2021_88424_MOESM1_ESM.docx-9-ABCF1
Caption: significantly higher in pre-treatment samples than in post-treatment samples (p < 0.05; Supplementary Table **S1**)  Supplementary Information 1
Genes (39): AGK, ALAS1, AMMECR1L, CC2D1B, CNOT10, CNOT4, COG7, DDX50, DHX16, DNAJC14, EDC3, EIF2B4, ERCC3, FCF1, G6PD, GPATCH3, GUSB, HDAC3, HPRT1, MRPS5, MTMR14, NOL7, NUBP1, POLR2A, PPIA, PRPF38A, SAP130, SDHA, SF3A3, TBP, TLK2, TMUB2, TRIM39, TUBB, USP39, ZC3H14, ZKSCAN5, ZNF143, ZNF346
